Paper: PMC4488663
Source: Rummagene, which extracts columns of genes from supplementary tables. Genes are given as human symbols even where the study used another organism, and not in the table's order.

Column: genes-06-00238-s001.xlsx-Table_S1-Table_S1_List_of_97_previously_associated_genes
Caption: to be associated with Crohn’s disease was obtained from references [3] and [21] (see **Supplementary Table S1**)  Click here for additional data file
Genes (96): SBNO2 VAMP3 TAGAP THADA ICOSLG SULT1A2 TNFSF4 NCR3 EMSY PTPN2 CDKAL1 GSDMB NKX2-3 CCL2 ZMIZ1 DNMT3A YDJC MLX FASLG ZNF365 LST1 PTGER4 IL19 RTEL1 CCR6 RASIP1 IL3 ZPBP ITLN1 MTMR3 NOD2 IL12B APOBR IKZF3 MST1 IL18RAP REL TMEM174 SNAPC4 STAT3 IRGM ERAP2 BSN MUC19 LTB ZFP36L1 CD244 CREM ZPBP2 JAK2 IRF1 PRDM1 ICAM3 ICAM1 HLA-DQA2 GCKR ATG16L1 GPX1 IL10 ESRRA PRDX5 TNFSF8 CSF2 GPX4 TNF KIF21B IL2RA SLC22A4 UBE2D1 BACH2 IKZF1 FIGNL1 MUC1 SMAD3 TAB1 SH2B1 CARD9 PTPN22 TYK2 FUT2 TNFSF18 SCAMP3 LTA IL23R PLCL1 LACC1 CCL7 GALC GPR65 LRRK2 MCCD1 SULT1A1 NDFIP1 TNFSF15 DENND1B IL27

Column: genes-06-00238-s001.xlsx-Table_S4-Table_S4_Overlap_in_detected_genes_between_tools
Caption: to be associated with Crohn’s disease was obtained from references [3] and [21] (see **Supplementary Table S1**)  Click here for additional data file
Genes (20): RHOA GPX1 TNFSF15 TNKS BSG DAG1 PGM1 IL12RB2 NOD2 CREM MOGS AMT ACSL6 CUL2 IL23R NKD1 CCL18 CYLD STAT3 GCKR
